Paper: PMC12784587
Gene lists read by software from the paper's tables and supplementary files (Rummagene). Names were converted to human gene symbols, whatever the organism studied; row order is not kept.

Column: 10194_2025_Article_2249.nxml-Table_1-Gene_symbol
Genes (7): IHO1 CFAP74 WBP2NL PAM CCDC71 L3MBTL2 DESI1

Column: 10194_2025_2249_MOESM2_ESM.xlsx-Supplementary_Table_9-Unnamed_8; 10194_2025_2249_MOESM2_ESM.xlsx-Supplementary_Table_12-Unnamed_8; 10194_2025_2249_MOESM2_ESM.xlsx-Supplementary_Table_15-Unnamed_8
Genes (6): BTBD9 BRSK2 CENPM TEF UHRF1 CHFR
